Gene lists read by software from the paper's tables and supplementary files (Rummagene). Names were converted to human gene symbols, whatever the organism studied; row order is not kept.

Genes (53): MSH2, KMT2D, CDK6, AMER1, SMAD4, CCND1, FGFR1, PTCH1, AKT1, MSH6, BRCA2, NOTCH2, TSC1, PMS2, EGFR, MTAP, KIT, TSC2, CDK8, BRCA1, MAP3K1, CDKN2A, CREBBP, FGFR2, FLT3, FGFR4, TERT, MSH3, CDK4, POLE, SOX9, NF1, SMO, PTEN, PIK3CA, RB1, FGFR3, FBXW7, NRAS, NOTCH1, RNF43, APC, MYC, CTNNB1, SMARCA4, ASXL1, MET, CDH1, ARID1A, MLH1, CDKN2B, TP53, ATM
Column: oyae259.nxml-Table_3-Unnamed_0

Paper: PMC11630746
